Source: Rummagene, which extracts columns of genes from supplementary tables. Genes are given as human symbols even where the study used another organism, and not in the table's order.

Genes (29): ALS2, CASKIN2, CDK11A, COG3, DNAJC15, ERRFI1, EWSR1, FASTK, FBXO44, GALNT1, HLA-DMA, KIF25, LGALS8, MAGEC3, OPA1, OR2L2, OR2L3, OR2L5, OR7D2, PAN2, PANK4, PCDHB10, RANBP2, RBM44, SAFB2, SLK, SPAG5, SRSF5, ZNF507
Column: 41586_2025_9592_MOESM1_ESM.xlsx-Adult_human_modules-TH_module

Genes (29): ARL4D, BTG1, CALB2, CD47, CD82, CDKN1C, CPE, CRABP1, CST3, FABP5, G0S2, GLT8D2, H3-3B, KRT19, LMO1, LMO2, LYPD1, MDFI, NANOS1, PCSK1N, S100A6, SFRP1, SLC35D3, STMN1, TAC3, TKT, TRH, TSPAN7, ZNF483
Column: 41586_2025_9592_MOESM1_ESM.xlsx-Adult_human_modules-TAC3_module

Genes (206): ABR, ACLY, ADCYAP1, AFAP1, AKAP12, ALCAM, AMDHD1, AMIGO2, ANKRD29, ANKRD33B, ARHGEF11, ARL6, ASIC2, ATP2C1, B3GNT4, BCAT1, BLTP1, BMPR1B, BTNL9, C2CD4C, CA8, CABP7, CAMK2D, CAPN12, CCDC146, CD151, CD36, CD44, CFAP119, CHAT, CLEC18C, CLSTN2, CLTCL1, CLVS1, CNBD1, COL14A1, COL6A5, COL6A6, CORO2A, CPLX2, CPNE9, CRABP2, CRACR2B, CREB3L2, CRYBG3, CTIF, DAGLA, DCLK2, DIP2B, DIRAS2, DRD3, E2F3, ECE1, ECEL1, ELFN1, EML1, EPHX1, EPS15, ERC2, EVC, F2RL2, FDPS, FGFR1, FIGN, FJX1, FOXE3, FOXO6, FUT8, FYN, GALNT11, GALR1, GAS6, GDNF, GNAT3, GNRH1, GPR158, GRK5, HCN4, HMGCR, HMGCS1, HPGD, HS3ST5, HTR7, IGF2BP2, INF2, INSRR, IQSEC3, ISL1, ITIH5, KCNG3, KCNH8, KCNK9, KCTD6, KIAA0319, KIAA1328, KIAA1755, KLF6, KLF8, KLHDC10, LAMA3, LAMC3, LDLR, LGALS1, LHX8, LMNTD2, LOXL1, LPAR4, LRP1B, MAPK4, MC4R, MCTP2, MDGA1, MEGF10, MEST, MMP16, MSMO1, MTCL1, MTUS1, MYOM1, NACC2, NAV1, NFASC, NIPAL3, NTRK1, NXN, OPRD1, OR8A1, PANX3, PBX3, PCED1B, PCSK2, PEX5L, PHTF2, PLEKHG1, PPFIA2, PRIMA1, PRKAR2B, PRKCA, PRSS56, PTN, RABGEF1, RALYL, RASSF7, RBMS1, RCAN3, RDX, REEP1, S100A10, S100Z, SAMD11, SAMD3, SDCBP, SEMA3A, SHISA3, SHISAL1, SIGIRR, SKIL, SLC10A4, SLC15A1, SLC17A8, SLC1A2, SLC25A1, SLC2A4RG, SLC30A8, SLC35G1, SLC5A7, SLC6A6, SLC7A14, SLITRK1, SLITRK6, SMCO4, SMIM32, SNED1, SNTB1, SNTG2, SNX10, SNX16, SPCS3, SREBF1, STARD4, STK32B, SULF1, SV2C, SYK, SYNE4, TAFA4, TAL2, TINCR, TLL1, TLN2, TMEM132E, TMEM158, TMEM181, TMEM200A, TMTC2, TMTC4, TRPC3, TSHZ2, TSHZ3, ZAR1, ZC3H12C, ZFHX4, ZIC3, ZNF217, ZNF439, ZNF69
Column: 41586_2025_9592_MOESM1_ESM.xlsx-Adult_human_modules-CHAT_module

Genes (33): ABLIM2, CACHD1, CDH7, DMKN, DNAH14, FCHSD2, HACD1, HS3ST4, IGSF21, KCNB2, KLF7, MGAT4A, MYT1L, N4BP2L1, NEGR1, NELL1, NIN, NMNAT2, NT5DC3, PRICKLE1, PTBP3, RALGPS2, RNF152, SEPTIN10, SLC30A10, SLC8A3, SMYD3, STXBP5, TGFBR1, TMEM178B, TNIK, VOPP1, XYLT1
Column: 41586_2025_9592_MOESM1_ESM.xlsx-Adult_human_modules-SST_module

Genes (28): ADAMTS18, ARHGAP18, BCL2L11, CDHR3, EPHA3, FUT8, HEG1, ITPR1, KITLG, MAP3K1, NR5A2, NTN4, P3H2, PAG1, PCSK1, PPIP5K2, PRKD1, PRRX1, RAB6A, RASGRF2, RASSF3, REV3L, ROBO1, SCN7A, SEPTIN7, TH, TNS3, ZNF704
Column: 41586_2025_9592_MOESM1_ESM.xlsx-Adult_marmoset_Krienen__modules-TH_module

Genes (211): ABCC4, ADGRG2, AFF3, AHR, AIG1, AMOTL1, ANTXR2, AR, ARAP3, ARHGAP20, ARHGAP28, ASB18, ATF7IP2, ATG10, ATP2B1, ATP8A1, ATRX, AUTS2, B3GALT1, BABAM2, BACE2, BMP2, C1QL1, C1QTNF3, CACNA1G, CADPS2, CCDC82, CD24, CD58, CDH10, CDH6, CDH7, CDH9, CDON, CECR2, CGNL1, CLASP1, CLASP2, CNTN3, CNTNAP2, COL13A1, COL21A1, COL2A1, COL4A5, CPE, CRABP1, CRHR2, CRYBG1, CTBP2, CTNND1, DAB1, DERA, DIPK2A, DPF3, DSCAM, DSEL, EHBP1, ELMOD1, ELOVL6, EMID1, EML6, EMP2, EPHA4, FAT3, FGFR2, FHOD3, FLRT2, FMO1, FMO4, FNBP1L, FRMD5, FRMPD3, GALNT13, GALNTL6, GDF10, GLDC, GLRA3, GPHN, GPR137C, GPRIN3, GRID1, GRIK3, GRK3, GRM7, HPGD, HS3ST4, HS3ST5, HS6ST3, IFT57, IRS4, KAZN, KCNMB2, KCTD15, KCTD16, KHDRBS2, KIAA1549L, KIAA1958, KLF12, KLHL1, LGR6, LHFPL3, LINGO2, LSAMP, LTBP2, MAGI3, MAMDC2, MATN2, MDGA2, MEGF11, MKX, MPP7, N4BP2, NBEA, NCKAP5, NECAB1, NFIA, NFIB, NOVA1, NRCAM, NRG1, NRXN2, NTMT2, NXPH2, PALLD, PARM1, PARP12, PCBP3, PCDH8, PCDH9, PELI2, PHIP, PHKB, PIEZO2, PIK3R3, PLCH1, PLD5, PLEKHA5, PLPP4, PLXDC2, PPP4R3B, PRDM8, PREX1, PRLR, PRR16, PRTG, PTGS1, PTPRK, PTPRM, PTPRO, PTPRZ1, PXDNL, RBMX, RGL1, RGS17, RHOBTB3, RIT2, RNF180, RNLS, ROR2, RPH3A, RYR1, SCD5, SDC2, SGCD, SGCZ, SLC24A4, SLC6A11, SLC8A3, SLCO3A1, SNCAIP, SNTG1, SNX11, SOBP, SORCS1, SPOCK1, SPOCK3, SRFBP1, SSBP2, ST3GAL1, ST6GALNAC3, ST6GALNAC5, ST8SIA2, STK33, STXBP5, STXBP6, SULF2, SYNE1, SYT6, TAC3, TEX2, THUMPD2, TIA1, TLN2, TMEM150C, TMEM163, TMEM64, TMTC2, TNFRSF1B, TRPM3, TSPAN15, TTC28, TTYH2, UGGT2, UHRF2, VIP, VSTM2A, ZDHHC21, ZEB1, ZFPM2, ZNF483, ZNF804B
Column: 41586_2025_9592_MOESM1_ESM.xlsx-Adult_marmoset_Krienen__modules-TAC3_module

Genes (149): ACLY, ACOX2, ADCY2, AGPAT4, ALCAM, ANGPT1, ANOS1, ASIC2, ATP10A, ATP8A2, BLTP1, BMAL2, CACNA2D2, CACNB4, CAMK2D, CBLN1, CD44, CDH18, CDK14, CERT1, CHAT, CIT, CLSTN2, COL6A1, CPNE5, CREB3L2, CSMD2, CTNNA1, CTTNBP2, DAGLA, DCAF6, DGKI, DIAPH3, DIRAS2, DKK3, EIF4G3, ELFN1, EPHA6, ERC2, FANCC, FIGN, FRMD4B, FRMD6, GABRB1, GALNT18, GDNF, GLRA1, GPR156, GPR158, HCN4, IGF2BP2, IL18R1, INPP4B, INSRR, IQSEC3, ISL1, ISM1, ITGA11, ITPK1, JAK1, JMJD1C, KCNK1, KCTD6, KIF16B, LCLAT1, LHX8, LRP1B, LRRC3B, LRRC7, LUZP2, MAOA, MAP2K1, MARCHF4, MDGA1, MEGF10, MYO16, NAV1, NEURL1B, NFASC, NKAIN1, NKAIN3, NLK, NPPC, NRBP2, NTRK1, NYAP2, OPRD1, PBX3, PCED1B, PCLO, PEAK1, PEX5L, PHACTR2, PIK3IP1, PLCH2, PLEKHG1, PLXNA2, PRICKLE1, PRIMA1, PRKAR2B, PRKCB, PRPSAP1, PSD3, PTPRS, QRFPR, RALYL, RCAN3, RIMS1, RUNX1T1, SASH1, SEMA3A, SFXN5, SHB, SHISAL2B, SHROOM3, SIAH3, SLC10A4, SLC17A8, SLC25A1, SLC35F3, SLC5A7, SLC6A6, SLC7A14, SNTB1, ST8SIA6, SV2C, TCERG1L, TLL1, TMEM132E, TNC, TRPC3, TRPC4, TSHZ3, UBE2E2, UNC5B, UNC5C, UNC79, USP47, VSTM2L, WWP1, ZC3H12C, ZDHHC14, ZFAND3, ZFHX4, ZIC1, ZIC3, ZIC4, ZNF217, ZNF423
Column: 41586_2025_9592_MOESM1_ESM.xlsx-Adult_marmoset_Krienen__modules-CHAT_module

Genes (215): ADAMTS12, AFAP1, AFF2, ALDH1L2, ANXA4, ARHGAP24, ARHGAP42, ARSD, ATP8B1, BCL11A, BCL11B, BICD1, BMPER, BRINP1, BRINP2, C1QL2, CACHD1, CACNA1E, CARMIL1, CCDC175, CD7, CDH11, CDH13, CDH20, CDH5, CDH8, CHODL, CHRM2, CHRM3, COL24A1, CORT, CPEB2, CRACD, CTNNBIP1, CTNND2, CYGB, CYP19A1, CYP39A1, DACH1, DCLK1, DCX, DDAH1, DFFA, DGKG, DHRS3, DLC1, DMD, DNAH1, DNM3, DPYSL5, EDA, EFEMP2, ELMO1, EMB, ENAH, ENTREP2, EPB41, EPB41L5, EPHA5, EPHB2, EYA2, FAM222A, FARP1, FAT4, FBN2, FCHSD2, FGF10, FHAD1, FNDC3B, FOCAD, FRY, FSTL5, FXYD7, GLDN, GLI2, GNAL, GNG4, GRIK1, GRIK2, GRIN2B, GRK5, GUCY1A1, GXYLT1, HDAC4, HECTD2, HECW2, HIVEP3, HTR7, IGDCC4, IGSF21, IQGAP1, ITGA8, ITSN2, JADE1, KCNB2, KCNIP1, KCNK2, KCTD8, KIAA0319, KIF21A, KIF26B, LAMA1, LDLRAD4, LEF1, LHX6, LMNTD2, MAGI1, MAN1A1, MAN2A1, MAP6, MARCHF1, MARCHF3, MLLT3, MMEL1, MORN5, MPDZ, MXRA7, MYO1D, MYT1L, NALF1, NAV3, NEDD9, NEGR1, NELL1, NELL2, NMT2, NOS1, NPY, NPY2R, NTM, NTN1, OTOF, PACRG, PAK5, PALMD, PAM, PARP8, PBX1, PBXIP1, PCSK2, PDE1A, PDE1C, PDE4B, PLCB1, PLCB4, PLCL1, PLEKHG4B, PLPP3, PLS3, PPP2R5A, PTPRD, PTPRN2, PTPRT, PTPRU, RAP1GDS1, RARB, RASGEF1B, RBMS3, RCAN1, RCAN2, RFTN1, RGMA, RIMS2, RIMS4, RIN2, RNASET2, RNF113B, RNF144A, RNF144B, RNF152, RNF17, ROR1, RORA, RREB1, RSU1, RXFP3, SATB1, SCAI, SCGN, SCN9A, SCTR, SEMA6D, SERPINI1, SKAP2, SLC22A3, SNCA, SOAT2, SORCS2, SORL1, SOX2, SOX6, SPAG17, SSH2, SST, ST6GALNAC1, STAC, TBL1X, TENT5A, TLL2, TMC4, TMPRSS15, TNIK, TOX, TOX2, TOX3, TRPC7, TSHZ2, UNC13B, VSTM2B, WDR17, WNT3, WWC2, XYLT1, ZCWPW2, ZMYND8
Column: 41586_2025_9592_MOESM1_ESM.xlsx-Adult_marmoset_Krienen__modules-SST_module

Paper: PMC12589139
